Paper: PMC3326214
Source: Rummagene, which extracts columns of genes from supplementary tables. Genes are given as human symbols even where the study used another organism, and not in the table's order.

Column: nihms340661.nxml--Gene
Caption: the Raf-MAP kinase pathway. Only 26 proteins were able to inhibit both Ras-related activities (**Table 1**)  Ras-binding proteins that also alter Ras activitiesH-Ras(12V)/GSTARAFC12orf53C3orf18CFL2/cofilin 2CHMP6/VPS20DIRAS2FCAR/CD89GNASGNGT2HSPBP1LDHB/LDH-HLEPROTL1/VPS 55LMAN2/VIP36LXN/latexinMALMALLMARVELD1PARK7/DJ1PFN1/profilin 1RBM3RSU1RTN3/reticulon 3SCAMP4STXBP6/amisynTRIM44VPS4A
Genes (15): ARAF, C3orf18, DIRAS2, GNAS, GNGT2, HSPBP1, MAL, MALL, MARVELD1, PIANP, RBM3, RSU1, SCAMP4, TRIM44, VPS4A

Column: NIHMS340661-supplement-1.docx-0-Official_Symbol
Caption: Ras binding domain in Raf, RafRBD, was fused to Yc as the positive control (**Figure S1**)
Genes (59): ARAF, ARFGAP1, ASNSD1, BBLN, C3orf18, CFL2, CHMP6, CLIC4, DIRAS2, DLX1, DNAJC12, FCAR, FXYD1, GALT, GNAS, GNGT2, HSPBP1, ICAM2, INIP, LDHB, LEPROTL1, LMAN2, LXN, MAL, MALL, MARVELD1, MLXIP, MTPN, NCALD, NUDCD3, OPRL1, PAGE5, PARK7, PFN1, PIANP, PIKFYVE, PSMD9, PTMA, RAB27B, RAB3D, RAB6A, RBM3, RFX2, RGS4, RIMS3, RSU1, RTN3, SCAMP4, STXBP6, TALDO1, TBCD, TCAP, TESC, TMEM51, TRIM44, UBE2E3, UFM1, VPS4A, ZNF593
